Paper: PMC6385509
Source: Rummagene, which extracts columns of genes from supplementary tables. Genes are given as human symbols even where the study used another organism, and not in the table's order.

Column: Data_Sheet_1.docx-0-Gene
Caption: normalized to either internal control or HCT116. Sequences of the primers are listed in **Table S1**  Click here for additional data file
Genes (26): APC CDC42 CLIP1 DLL1 DLL3 DLL4 DVL2 GAPDH HES4 HEY1 IQGAP1 JAG1 JAG2 LRP5 LRP6 MYC NOTCH1 NOTCH2 NOTCH3 NOTCH4 SMAD2 SMAD3 SMAD4 SMAD7 ZEB1 ZEB2
